Paper: PMC11539196
Source: Rummagene, which extracts columns of genes from supplementary tables. Genes are given as human symbols even where the study used another organism, and not in the table's order.

Column: nihms-2022795.nxml-Table_6-Gene
Genes (5): APC, JAK3, KIT, KRAS, SMO
